Paper: PMC10172196
Gene lists read by software from the paper's tables and supplementary files (Rummagene). Names were converted to human gene symbols, whatever the organism studied; row order is not kept.

Column: 41467_2023_38318_MOESM6_ESM.xlsx-Fig_4a-Unnamed_2
Genes (1967): A1BG A2ML1 A4GNT AADACL3 ABCA12 ABCA13 ABCA6 ABCA9 ABCB11 ABCC11 ABCG1 ABCG2 ABCG4 ABI3 ABI3BP ABLIM2 ABTB3 ACACB ACADSB ACBD7 ACHE ACKR3 ACOT6 ACOXL ACP4 ACP5 ACSBG1 ACSBG2 ACSM6 ACTA1 ACTC1 ACTL7B ACTL8 ACTN3 ACVR1C ACVRL1 ADAM20 ADAM21 ADAM23 ADAM28 ADAM30 ADAMTS10 ADAMTS14 ADAMTS15 ADAMTS4 ADAMTS7 ADAMTSL3 ADAP2 ADCY2 ADCY5 ADCYAP1R1 ADGRG4 ADGRG5 ADGRG7 ADGRL4 ADH1C ADIRF ADM2 ADORA1 ADRA1A AFF2 AGBL3 AGER AGT AGTR1 AGXT AHSG AICDA AIPL1 AJM1 AKAP14 AKAP3 AKR1B10 AKR1B15 AKR1C1 AKR1C2 AKR1C3 AKR7L ALAS2 ALB ALDH1A2 ALDH1A3 ALDH1L1 ALDH3A1 ALDH3A2 ALDH5A1 ALDH8A1 ALK ALKBH8 ALOX12 ALOX12B ALOX15 ALOX15B ALPG ALPL AMDHD1 AMH AMOT ANAPC15 ANGPT1 ANGPTL1 ANGPTL2 ANKK1 ANKRD44 ANKRD50 ANKRD6 ANKRD63 ANO1 ANP32A ANP32B ANXA10 ANXA2R AOAH AOC3 AP3B2 APOBEC3G APOBEC3H APOH APOL4 AQP1 AQP6 AQP8 ARHGAP17 ARHGAP20 ARHGAP27 ARHGAP6 ARHGAP9 ARHGEF4 ARL13A ARL4D ARMC1 ARMC12 ARMCX1 ARMH4 ARMS2 ARSG ARSH ART4 ASB11 ASB17 ASB5 ASB9 ASIC2 ASIC4 ASIC5 ASPDH ASPG ASPH ASPN ASRGL1 ASTL ASTN2 ATCAY ATF7IP2 ATIC ATP13A5 ATP1B4 ATP4B ATP6V0D2 ATP7B ATP8B4 AURKC AVPR1A AVPR2 AXDND1 AXIN2 B3GALT5 B3GNT6 B3GNT7 B3GNT8 B4GALNT4 BAALC BAAT BAIAP3 BAP1 BBOX1 BBS1 BCL2 BCL2L14 BCL2L15 BCO1 BCO2 BEND5 BEND6 BEX4 BGN BHLHE40 BIVM BLNK BMERB1 BMF BMP2 BMP4 BMP6 BMPR1B BMX BNIP5 BNIPL BOC BPI BPIFA1 BRMS1L BSCL2 BTBD17 BTC BTLA C10orf71 C10orf90 C11orf21 C12orf71 C14orf132 C16orf89 C16orf96 C19orf18 C19orf81 C1QBP C1QL4 C1QTNF12 C1QTNF2 C1orf162 C1orf94 C2orf80 C3AR1 C3orf49 C6orf52 C7orf57 C9orf152 C9orf43 C9orf50 CA10 CA12 CA14 CABP1 CABP4 CACNA1H CACNA1I CACNA2D4 CACNG5 CADM1 CADM3 CADPS2 CALHM1 CALHM3 CALHM5 CALML6 CALR CALR3 CAMK2B CAMK4 CAMKK1 CAPN6 CAPZA3 CASP12 CASP6 CASQ2 CASS4 CATSPERD CATSPERE CAVIN2 CBR3 CBX5 CC2D2B CCDC136 CCDC148 CCDC15 CCDC152 CCDC158 CCDC163 CCDC166 CCDC169 CCDC169-SOHLH2 CCDC17 CCDC181 CCDC185 CCDC198 CCDC43 CCDC69 CCDC74B CCDC78 CCDC81 CCL17 CCL8 CCN5 CCND1 CCR1 CCR3 CCR7 CCR9 CCRL2 CD14 CD200R1 CD22 CD300C CD300E CD300LB CD302 CD3G CD40LG CD69 CD7 CD74 CD86 CDAN1 CDC14C CDC20B CDCP2 CDH10 CDH11 CDH15 CDH23 CDH26 CDH4 CDH5 CDHR2 CDHR5 CDKL2 CDKN1C CDRT15 CEACAM1 CEACAM6 CEBPA CELF3 CELF6 CEND1 CENPP CERKL CERS3 CFAP107 CFAP157 CFAP206 CFAP276 CFAP52 CFAP53 CFAP77 CFB CFI CGB8 CHAD CHCT1 CHD5 CHDH CHGB CHIT1 CHN2 CHRDL1 CHRDL2 CHRM4 CHRM5 CHRNA6 CHRNA9 CHST1 CHST13 CHST2 CHST4 CIITA CILP CILP2 CIMAP3 CIMIP6 CISH CITED1 CIZ1 CKM CLCN4 CLCNKB CLDN18 CLDN24 CLDN5 CLDND2 CLEC10A CLEC17A CLEC19A CLEC2B CLEC3B CLEC4A CLEC4M CLEC7A CLU CLVS1 CLXN CMBL CMTM2 CMYA5 CNGA4 CNKSR2 CNR1 CNTN4 CNTN5 COL16A1 COL1A2 COL20A1 COL21A1 COL23A1 COL25A1 COL2A1 COL5A3 COL6A3 COL8A2 COMMD1 CORO1A COX7A1 COX7B2 CPE CPEB1 CPLANE2 CPLX1 CPS1 CPT1A CPT1C CPXM1 CPXM2 CRABP2 CREBL2 CRYAB CRYBA2 CRYBB3 CRYGS CRYM CSAG1 CSDE1 CSF3 CTHRC1 CTRB2 CTRC CTSD CTSE CTSL CTSS CTSV CTTN CTU2 CUBN CXCL1 CXCL10 CXCL11 CXCL9 CXCR1 CXCR2 CXXC5 CXorf49B CYBRD1 CYFIP2 CYGB CYP11A1 CYP11B1 CYP1A1 CYP1B1 CYP26A1 CYP27A1 CYP2B6 CYP2C9 CYP2F1 CYP2W1 CYP39A1 CYP3A5 CYP4F11 CYP4F12 CYP4F3 CYP7A1 CYP7B1 CYSRT1 CYTH4 CYTIP DACT3 DAGLA DBP DCAF4L1 DCHS1 DCLK1 DCN DCX DDI1 DDN DDX10 DDX23 DDX4 DDX43 DDX60 DEF6 DEFB124 DEFB4A DGAT2 DGCR6 DHDH DHRS3 DIAPH2 DIO1 DIPK1B DIPK2B DIRAS3 DKKL1 DLEC1 DLEU7 DLK1 DLX2 DMBT1 DMBX1 DMGDH DMRT2 DMRTA2 DMRTC2 DNAH3 DNAI3 DNAI7 DNAJB4 DNAJC12 DNAJC22 DNASE1L3 DNER DNMT3L DOCK11 DOCK2 DOCK8 DOK7 DPEP2 DPF1 DPP4 DPRX DPT DPYSL4 DPYSL5 DRC11 DRD5 DSC1 DSCAML1 DTD2 DTNA DUOX2 DUSP19 DUSP6 DYNLRB2 DYNLT2 DYRK4 DZIP1 E2F2 E2F5 EAF2 EBF3 EBLN1 EDIL3 EDNRB EEF1AKMT1 EEPD1 EFCAB12 EFCAB5 EFCC1 EFHB EFNA2 EFR3B EGF EGFL6 EGR2 EID2 EID3 EIF2B3 ELAVL3 ELFN1 ELMO1 ELN ELOVL3 EMID1 EML5 EMX2 ENDOU ENHO ENOX1 ENPEP ENPP1 ENPP2 ENTPD3 ENTREP1 EPB41L3 EPCIP EPGN EPHA8 EPHX1 EPHX2 EPS8 EQTN ERC2 ESF1 ESPNL ESRRB ESRRG ESX1 ETNPPL ETV3 EVC2 EXOC3L1 EYA2 F2R F2RL2 F2RL3 FABP3 FABP5 FABP7 FAH FAM124A FAM131C FAM156A FAM163A FAM174A FAM178B FAM184B FAM186B FAM187B FAM209A FAM209B FAM222A FAM25A FAM43B FAM47E FAM47E-STBD1 FAM78B FAM81A FAM81B FAM86B2 FAM90A1 FANCD2OS FAR2 FAS FAXC FBLL1 FBN1 FBP2 FBXL22 FBXO24 FBXW4 FCGR1A FCRL1 FECH FETUB FEZF2 FFAR4 FGF13 FGF17 FGF7 FGFBP3 FGG FHIT FHOD3 FIBIN FITM1 FITM2 FKBP7 FLNC FLT4 FLVCR2 FNDC1 FNDC5 FNDC7 FOLR3 FOXD4 FOXD4L1 FOXD4L3 FOXF1 FOXO1 FREM2 FREM3 FRG2B FRY FTCD FTCDNL1 FTL FUCA1 FXYD6 FXYD7 FYB1 G6PD GABRA1 GABRA3 GABRR2 GAL3ST1 GALNT12 GALNT16 GALR2 GALR3 GAMT GAP43 GAPDHS GARIN4 GAS2 GAS2L2 GASK1A GASK1B GAST GATA1 GATA2 GBA3 GBP6 GCAT GCGR GCLC GCM1 GCNT2 GCNT3 GDAP1L1 GDNF GDPD2 GEMIN5 GFAP GFPT2 GFRA3 GGT5 GGTLC1 GHRL GKN2 GLDC GLDN GLI1 GLRA2 GLRX2 GM2A GMNC GMPR GNAT3 GNG7 GNGT1 GNGT2 GNRH2 GOLGA6D GP1BB GPC4 GPD2 GPER1 GPHA2 GPIHBP1 GPNMB GPR143 GPR150 GPR152 GPR179 GPR20 GPR22 GPR25 GPR34 GPR4 GPR55 GPRASP1 GPX1 GPX2 GREB1 GREM1 GRIA1 GRID1 GRIN3B GRM2 GRM4 GRM7 GRM8 GRXCR2 GSG1 GSR GSTM1 GSTM4 GSTO2 GTF2H2C GTF2H2C_2 GUCA1A GUCA1B GUCY1A1 GZMM H1-5 H1-7 H2AC11 H2AC12 H2AC4 H2BC11 H2BC13 H2BC18 H3-5 H3C1 H3C4 H4C11 H4C13 H4C14 H4C15 H4C16 H4C2 H4C5 H4C8 HAL HAPLN1 HAPLN2 HAS3 HAUS7 HBA1 HCLS1 HCRTR2 HDAC1 HEATR5A HEATR9 HECW1 HECW2 HEPH HES1 HES2 HES5 HGFAC HGH1 HHIPL1 HHIPL2 HIGD1B HK3 HKDC1 HLF HMOX1 HNF1B HNF4A HNMT HOGA1 HORMAD1 HOXA11 HOXA5 HOXA6 HOXA9 HOXB8 HOXC11 HOXC4 HOXC6 HOXD9 HPCAL1 HPDL HRC HRCT1 HRK HS3ST3A1 HSD17B13 HSD17B14 HSPA12A HSPA1A HSPA1B HSPA6 HSPH1 HTATSF1 HTR2B HTR3C HTR5A HTRA1 HVCN1 HYKK IBSP ID1 ID2 ID3 ID4 IDI2 IFIT3 IFNB1 IFNL1 IFNL2 IFNL3 IFNW1 IFT38 IGDCC3 IGF2 IGF2BP3 IGFBP2 IGFBP5 IGFBP6 IGSF10 IGSF11 IHH IL12RB2 IL13RA2 IL17C IL17RB IL17RE IL18RAP IL19 IL1B IL20 IL20RA IL2RB ILDR1 IMPG2 INKA1 INMT INPP1 IPCEF1 IPO4 IQCF1 IQCN IRAK2 IRAK3 IRGM IRX6 ISG15 ISLR ISLR2 ITGA4 ITGA9 JAM2 JMJD7-PLA2G4B KALRN KANK3 KBTBD12 KBTBD13 KCNA6 KCNAB1 KCNB1 KCND3 KCNE1 KCNH6 KCNH7 KCNK13 KCNK15 KCNK4 KCNN3 KCNQ2 KCNRG KCNT1 KCNT2 KCP KCTD19 KDM4E KHDC1 KIAA0319 KIF1A KIF1C KIF4B KIF6 KIRREL3 KITLG KLHDC1 KLHDC8A KLHDC8B KLHL13 KLHL30 KLHL38 KLHL4 KLK1 KLK11 KLK14 KLK15 KLK2 KLRD1 KLRG1 KPLCE KRT222 KRT23 KRT25 KRT3 KRT5 KRT6A KRT74 KRTAP12-2 KRTAP4-1 KRTAP4-11 KRTAP4-8 KRTAP5-6 KRTAP5-7 KRTDAP LAPTM5 LCE1A LCE1B LCE3E LCE5A LCNL1 LCP2 LCT LDHD LDLRAD2 LDOC1 LEF1 LEFTY1 LGALS9 LGR6 LGSN LHCGR LHFPL3 LHX2 LHX3 LHX9 LILRA2 LIMS2 LIN28B LIN7A LIN7B LINGO1 LINGO3 LIPC LIPH LIPJ LMO1 LOXL4 LPAR4 LPL LRIG3 LRIT3 LRRC15 LRRC17 LRRC2 LRRC26 LRRC36 LRRC40 LRRC7 LRRN4CL LRTM3 LSG1 LSMEM1 LSMEM2 LTF LUM LXN LY9 LY96 LYG2 LYPD3 LYPD4 LYRM9 LZTS1 MAF MAFA MAGEA11 MAGEA3 MAGEA8 MAMSTR MANBA MAP1A MAP1LC3A MAP3K19 MAP7D2 MAPK4 MAPKAPK3 MAPRE2 MATN3 MBLAC2 MBNL3 MBOAT4 MC2R MCHR1 MCMDC2 MDC1 MECOM MEDAG MEGF10 MEGF11 MEIG1 MERTK METAP1D METRNL METTL21C MEX3A MFSD6L MGMT MGP MIA MIA2 MICU3 MIOX MIP MIS18A MLANA MLC1 MMD2 MMEL1 MMP1 MMP10 MMP12 MMP13 MMP23B MMP28 MMP3 MMP7 MNS1 MOBP MOGAT1 MOGAT3 MORN4 MORN5 MPP1 MPPED2 MRAP MRGPRD MRNIP MRO MRPL1 MS4A2 MSC MSI1 MSMB MSX1 MSX2 MT1E MT1F MT1X MT2A MTARC1 MTCL3 MTERF2 MTERF4 MTFMT MTNR1A MTRES1 MTSS1 MTTP MTUS2 MUC13 MUC6 MUSK MUSTN1 MVB12B MYB MYBPHL MYCBPAP MYH13 MYH3 MYH4 MYH7B MYL1 MYL10 MYL11 MYL2 MYL5 MYO1G MYO3A MYOM3 MYOZ1 MYOZ3 MYPOP MYT1L NAA38 NANOG NANOS3 NAP1L5 NAT16 NCAM1 NCAN NCCRP1 NCKAP1L NCS1 NDRG4 NDUFA9 NDUFB10 NECAB1 NECAB2 NECAP1 NEDD8-MDP1 NEFL NEFM NEK5 NES NFAM1 NFATC4 NFIA NGEF NHLH1 NID1 NINJ1 NKD1 NKX3-2 NKX6-1 NLRP12 NLRP14 NLRP9 NME4 NMU NOAZFP NOCT NOL4 NOX1 NOX4 NPAS1 NPL NPM1 NPR2 NPTX1 NPW NQO1 NR0B2 NR1H4 NR1I2 NRARP NRG4 NRP1 NRP2 NRROS NSMAF NTNG2 NUCLEOLIN NUDT11 NUDT7 NUP62CL NUPR1 NXF3 NXNL2 NYAP2 OAF OASL OAZ2 ODAD1 ODAD2 ODC1 OIT3 OLFM4 OLFML3 OLIG2 OMG OMP OPN1SW OPN5 OPRD1 OR10H2 OR1J2 OR1J4 OR1L8 OR2AG2 OR2C1 OR2L3 OR4C6 OR4F21 OR4L1 OR4N5 OR51A2 OR52J3 OR5AS1 OR7D2 OR7G2 OSGIN1 OTOF OTOP3 OTP P2RX2 P2RX6 P4HA3 PACSIN1 PADI2 PAIP1 PAK1 PALM2AKAP2 PALMD PAMR1 PARP15 PARVB PATE2 PBX1 PBX2 PCDH18 PCDH20 PCDH7 PCDH8 PCDHA11 PCDHA9 PCDHB10 PCDHB12 PCDHB13 PCDHB15 PCDHB7 PCDHGA11 PCDHGA5 PCDHGA6 PCDHGA9 PCDHGB2 PCDHGB3 PCK1 PCOLCE2 PCP4 PCSK1N PCSK2 PCYT1B PDCL2 PDE11A PDE1A PDE4A PDE4B PDE4C PDE6B PDE6G PDE7B PDGFD PDGFRA PDIA2 PDLIM3 PDX1 PDZD11 PEG10 PELP1 PEX39 PFN3 PGA5 PGAP4 PGBD1 PGBD5 PGC PHACTR3 PHGR1 PHLDA2 PHOSPHO2-KLHL23 PHYHD1 PID1 PIGR PIK3AP1 PIK3CG PIK3R5 PIK3R6 PIP4P2 PIP5K1B PIPOX PIR PITHD1 PIWIL3 PKD1L1 PKNOX2 PLA2G1B PLA2G4A PLA2G4E PLAAT4 PLBD1 PLCB2 PLCZ1 PLD6 PLEKHA4 PLET1 PLGLB1 PLGLB2 PLIN4 PLLP PLN PLPP4 PLPPR5 PLSCR2 PLVAP PLXDC1 PMP2 PMP22 PNLDC1 PNLIPRP3 PNMA3 PNMA6A PNMT POF1B POLN POLR1G POM121L2 POTEE POU2AF1 POU2AF3 POU3F1 POU4F3 PPARGC1A PPFIBP2 PPIL6 PPM1G PPM1H PPP1R15A PPP1R16B PPP1R1A PPP1R1B PPP1R27 PRAME PRAMEF11 PRB3 PRDM6 PRDM7 PRDM9 PREX1 PRG4 PRH2 PRIMA1 PRKAR2B PRKCG PRKD1 PRLR PRMT3 PRODH PROK1 PROX1 PRPF18 PRPS1L1 PRR15L PRR18 PRR23A PRR23C PRR29 PRRT4 PRSS37 PRSS54 PRTG PRXL2B PSAPL1 PSEN2 PSG11 PSG8 PSKH1 PSMC3IP PTGER3 PTGER4 PTGES PTGR1 PTGS1 PTGS2 PTHLH PTMA PTN PTP4A3 PTPN20 PTPRD PTPRS PTTG2 PURG PXT1 PYROXD2 PYY QPCT QRFPR R3HDML RAB34 RAB3A RAB41 RAB42 RABL6 RAD21L1 RADIL RAET1E RAMP2 RAP1GAP RAP2B RAPGEF4 RAPSN RARG RARRES1 RASD1 RASGRP2 RASGRP4 RASL10A RASL10B RASL11A RASL11B RASSF10 RBAK-RBAKDN RBBP8NL RBFOX3 RBKS RBM20 RBM3 RBP3 RBPJL RCVRN RDH16 REEP2 RERG RERGL REXO4 RFTN2 RGS16 RGS2 RGS3 RHAG RHCE RHD RHEX RHO RHOBTB1 RHOV RIC3 RILP RIMBP3B RIOK2 RLN1 RNASE7 RND2 RNF14 RNF157 RNF166 RNF168 RNF175 RNF182 RNF224 RNF8 ROBO1 RPGRIP1 RPL31 RPL3L RPRML RPS17 RPS6KA2 RRH RRM2 RRP9 RRS1 RSPH14 RSPH9 RTBDN RTL5 RTN1 RWDD1 RYR2 RYR3 S1PR3 SACK1C SAMD11 SAMD13 SAMD14 SATB1 SAXO2 SBK3 SCAMP5 SCFD2 SCGB2A1 SCN2A SCRT1 SCUBE2 SCUBE3 SDC2 SDR9C7 SDSL SEC14L6 SELENOP SELL SELP SEMA5A SEPTIN5 SERINC4 SERPINA10 SERPINA5 SERPINA9 SERPINB12 SERPINC1 SERPINE2 SERPINF2 SERPING1 SERPINI1 SFMBT2 SFRP2 SFRP4 SFTPB SGIP1 SGK2 SH2D1B SH3TC1 SHANK2 SHB SHC2 SHE SHF SHISA7 SHISA8 SHISAL1 SHOX2 SHROOM4 SIDT1 SIGLEC1 SIGLEC15 SIGLEC16 SIGLEC5 SKAP1 SLA SLA2 SLAMF7 SLAMF8 SLAMF9 SLC10A1 SLC10A4 SLC10A6 SLC12A3 SLC13A1 SLC15A3 SLC16A10 SLC16A14 SLC16A6 SLC16A9 SLC22A2 SLC22A3 SLC22A7 SLC24A4 SLC25A11 SLC25A18 SLC25A21 SLC25A30 SLC26A4 SLC26A7 SLC26A9 SLC2A10 SLC2A11 SLC30A1 SLC34A1 SLC34A3 SLC35D3 SLC35F3 SLC35G1 SLC35G5 SLC36A2 SLC38A3 SLC38A5 SLC39A12 SLC39A2 SLC40A1 SLC43A1 SLC43A2 SLC44A5 SLC45A1 SLC48A1 SLC49A3 SLC4A8 SLC51A SLC5A11 SLC6A12 SLC6A17 SLC6A18 SLC6A19 SLC6A3 SLC7A13 SLC7A2 SLC7A8 SLC7A9 SLC8A1 SLC9A9 SLCO2B1 SLCO4C1 SLFNL1 SLITRK5 SLITRK6 SMAD6 SMARCA1 SMARCA4 SMARCD3 SMCO3 SMDT1 SMIM24 SMO SMTNL1 SNAI1 SNAP91 SNCAIP SNPH SNX17 SNX22 SOBP SOCS2 SORCS3 SOST SOX17 SOX18 SOX2 SOX21 SOX6 SPACA7 SPACDR SPAG17 SPAG6 SPAM1 SPANXC SPANXN1 SPANXN3 SPANXN5 SPARC SPATA31C1 SPATA31F1 SPATA31G1 SPATA4 SPATA45 SPATA7 SPDYA SPHKAP SPIB SPIN2B SPINK1 SPINK4 SPINK6 SPMIP10 SPMIP9 SPOCD1 SPOCK1 SPON2 SPP1 SPRR1B SPRR2B SPRR2F SPRY2 SPRY4 SQSTM1 SRPK3 SRSF12 SRXN1 SSMEM1 SSTR5 ST6GAL1 ST8SIA2 ST8SIA4 ST8SIA5 STAB2 STC1 STK26 STK31 STK33 STMN2 STMN4 STON2 STOX2 STRA6 STRA8 SULT1A2 SULT1A4 SULT1E1 SULT2B1 SURF2 SUSD5 SVOP SYAP1 SYN3 SYNE3 SYNM SYNPR SYPL2 SYT11 SYTL1 SYTL5 TAAR2 TAC3 TAC4 TACO1 TAF1L TAF7L TAGAP TALDO1 TAS1R1 TAS2R1 TAS2R10 TAS2R13 TAS2R14 TAS2R19 TAS2R31 TAS2R4 TAS2R5 TAT TBC1D26 TBX10 TBX18 TBX2 TBX20 TBX21 TBX4 TBXAS1 TCEA3 TCF4 TCN1 TCP10L TCP11 TCTA TDO2 TDRD1 TECTA TEDDM1 TEKT5 TENT5B TEX101 TEX38 TF TFAM TFAP2E TFEC TG TH THBS4 THSD1 TIE1 TIGD4 TIMM8A TIMP1 TIMP4 TIPE3 TKTL1 TKTL2 TLR5 TMC2 TMCC2 TMED7-TICAM2 TMEM119 TMEM130 TMEM132B TMEM150A TMEM150C TMEM151B TMEM154 TMEM156 TMEM176B TMEM232 TMEM255A TMEM255B TMEM266 TMEM273 TMEM37 TMEM38B TMEM59L TMEM63C TMEM74B TMPRSS11E TMPRSS2 TMSB15A TMT1A TMT1B TMTC1 TNFAIP6 TNFRSF11A TNFRSF13C TNFRSF17 TNFRSF21 TNFSF12 TNFSF12-TNFSF13 TNFSF13B TNIK TNNC2 TNNI1 TNNI2 TOGARAM2 TOMM20L TOR3A TOX TP73 TPO TPPP3 TPRG1 TPSG1 TPTE TRAF5 TRARG1 TREML2 TREML4 TRIB2 TRIM54 TRIM55 TRIM61 TRIM67 TRIM68 TRIM69 TRIM71 TRIM72 TRMT9B TRO TRPA1 TRPM1 TRPM6 TRPS1 TRPV1 TRPV3 TRPV4 TSHR TSHZ1 TSHZ2 TSKS TSNAXIP1 TSPAN11 TSPAN12 TSPAN33 TSPAN7 TSPYL4 TSR2 TSSK1B TTC12 TTC24 TTC34 TTLL13 TTYH2 TUBA1C TUBB2B TUBB4A TUBB8 TVP23A TWIST1 TXNRD3 UAP1L1 UBA7 UBAP1L UBASH3A UCN UGT1A1 UGT1A3 UGT1A5 UGT1A6 UGT2B17 UQCC4 UQCRB UQCRHL USHBP1 USP51 UTP3 UTS2 VASH1 VAV3 VAX2 VEGFD VENTX VEPH1 VHLL VIM VN1R1 VPS18 VPS37D VRTN VSNL1 VSTM5 VWA5B2 WAS WASHC2A WDFY2 WDR18 WDR46 WDR88 WEE2 WFDC10A WFIKKN1 WFIKKN2 WIF1 WIPF3 WNK2 WNT2 XAGE3 XG XKR3 XKR4 XKR7 XKR8 XKRX YIPF7 ZACN ZAR1L ZBTB20 ZBTB32 ZBTB9 ZC3H12B ZC3HAV1 ZCWPW2 ZEB1 ZFP14 ZFY ZGLP1 ZKSCAN3 ZNF10 ZNF177 ZNF26 ZNF275 ZNF280C ZNF30 ZNF365 ZNF382 ZNF385C ZNF429 ZNF43 ZNF442 ZNF483 ZNF486 ZNF488 ZNF501 ZNF519 ZNF546 ZNF554 ZNF556 ZNF557 ZNF559-ZNF177 ZNF572 ZNF610 ZNF681 ZNF724 ZNF738 ZNF750 ZNF772 ZNF773 ZNF835 ZNF844 ZNF853 ZNF880 ZNF883 ZNF93 ZSCAN18 ZSCAN31 ZSCAN4

Column: 41467_2023_38318_MOESM6_ESM.xlsx-Fig_4a-Unnamed_4
Genes (322): ABLIM2 ACADL ACSBG2 ACSL5 ADAMTSL3 AGAP4 AGAP5 AK9 ALPK3 ALS2CL AMT AMY2B ANO8 APOL6 AQP3 AQP7 ARFGEF3 ARHGAP33 ARHGEF38 ARRDC5 ATF7IP2 ATG16L2 AVPR1B B3GNT6 BARX2 BBOF1 BCAS1 BEND7 BICDL2 BIN2 BMP3 BTN3A1 C9orf152 CACNB1 CAPN13 CAPS2 CARD14 CATSPER3 CATSPERB CCDC13 CCDC146 CCDC160 CCDC163 CCDC30 CCDC60 CCDC68 CCL28 CD55 CD74 CDCP2 CDH12 CEACAM1 CEACAM8 CELA1 CES3 CFAP184 CFAP44 CFAP70 CGN CHST6 CLDN10 CLDN9 CLEC6A CLIC5 CLIC6 CMTM2 COL9A2 COLQ CPEB3 CPO CR1L CSH2 CUEDC1 CXCL17 CXXC5 CYP27B1 CYP3A5 CYP4B1 CYP4X1 CYP8B1 DCDC2 DCST1 DCST2 DGAT2L6 DNAAF11 DNAAF3 DNAH1 DNAH5 DNAI4 DNAJC15 DNAJC22 DUOX2 E2F8 EDAR EFHC1 EFHC2 EHF EML6 ENPP4 ENPP5 EPOR EPS8L1 ERBB3 ERGIC1 ERN2 FAM151B FAM81A FANK1 FHAD1 FKBP1B FMN1 FUT3 FUT6 FYB2 FZD8 GABRE GABRP GALNT12 GAS2L3 GGT6 GIPR GLRB GLRX GOLGA6L10 GOLGA6L9 GPR152 GPR39 GRAPL GRIN2D GRM8 HCN3 HLA-DMA HLA-DMB HLA-DPA1 HLA-DPB1 HLA-DQA1 HLA-DRA HOXB3 HOXB5 HOXB6 HOXB8 HS3ST1 ICA1 IDO1 IKZF2 IMPG1 ITGA10 KBTBD12 KCNC3 KCNIP2 KCP KCTD14 KIF13B KLHDC7A KLHL14 KLHL32 KRT23 KRT39 KRTAP5-2 LCOR LDHAL6B LGR4 LMBRD2 LONRF3 LRIT3 LRRC31 LRRC39 MACC1 MACF1 ME3 MEI1 MIA2 MICB MINAR1 MLPH MPP7 MSH5 MSMB MUC1 MUC16 MUC4 MUC5B MYLK4 MYO5C MYRF NAIP NBEAL2 NCCRP1 NEIL1 NHS NMNAT2 NOS1AP NOXRED1 NPFFR1 NSUN7 NYNRIN OCLN OCM OR10H1 PATE4 PBOV1 PCDHAC1 PDXDC1 PGCKA1 PHYHD1 PIGR PLCE1 PLEKHA6 PLEKHA7 PLEKHG7 PLEKHH1 PMFBP1 POU2F3 PPL PRICKLE4 PROX2 PRR15L PRSS27 PTGDR2 PTPN22 PTPRU RAB11FIP4 RAB19 RAB27B RALGAPA2 RANBP17 RASEF RBM20 RGL3 RHEX RHOXF1 RIPK3 RLN3 RND1 RNF207 RNF32 RNF39 SACK1E SCGB1A1 SCNN1B SEC31B SELENBP1 SERINC4 SERPINB4 SFTA2 SIDT1 SIX1 SLC15A2 SLC26A1 SLC26A9 SLC2A10 SLC30A2 SLC34A2 SLC45A2 SLC46A2 SLC4A4 SLC4A8 SLCO6A1 SLFN13 SORBS2 SOWAHB SOX30 SPACA4 SPATA13 SPATA32 SPATA6 SPDEF ST6GAL1 ST6GALNAC1 STRA6 STRIP2 STS SYCP2 SYT5 SYTL2 TAAR1 TAS2R4 TC2N TCP11 TDRD6 TEKTIP1 TJP3 TLR3 TMEM125 TMEM220 TMPRSS3 TNFSF13 TNFSF14 TRIM31 TRPV1 TSGA10 TSPAN1 TTC24 TTC39A TTC9 TXK UNC5A UPP2 UVSSA VASN VILL VTCN1 VWA2 VWA5A WDR97 WNK1 ZMAT1 ZMYND12 ZNF300 ZNF347 ZNF429 ZNF518A ZNF541 ZNF608 ZNF648 ZNF701 ZNF738 ZNF816 ZNF83 ZNF860 ZNF878 ZSWIM5
